Paper: PMC11604632
Source: Rummagene, which extracts columns of genes from supplementary tables. Genes are given as human symbols even where the study used another organism, and not in the table's order.

Column: fonc-14-1435421.nxml-Table_4-Hallmark
Genes (8): AMFR, ARID1A, CD44, LEF1, MUC1, MUC4, PSCA, PTGS2
